Paper: PMC5133441
Gene lists read by software from the paper's tables and supplementary files (Rummagene). Names were converted to human gene symbols, whatever the organism studied; row order is not kept.

Column: rsob160197supp6.docx-0-Model_name
Caption: Supplementary Table 2
Genes (5): DLX6 ETV1 PBX1 SP8 VAX1
